Paper: PMC12112978
Gene lists read by software from the paper's tables and supplementary files (Rummagene). Names were converted to human gene symbols, whatever the organism studied; row order is not kept.

Column: kdd-2025-0011-0001-545851.nxml-Table_2-Protein
Genes (6): GPAM, LRP1, LPL, AGPAT2, LRPAP1, GK
